Paper: PMC10589944
Gene lists read by software from the paper's tables and supplementary files (Rummagene). Names were converted to human gene symbols, whatever the organism studied; row order is not kept.

Column: 12906_2023_4215_MOESM3_ESM.xlsx-Attribute_values_of_78_targets-Common_targets; 12906_2023_4215_MOESM2_ESM.xlsx-Sheet1-Common_targets
Caption: 78 genes commonly targeted by α-solanine based on data in the STRING database (Fig. **3**)  Additional file 3. The attribute values of 78 common targets
Genes (78): TGFBR2, MAPK8, NOS2, RHEB, IGF1R, KDR, CHEK1, ANXA5, PARP1, PTPN1, MMP9, JAK2, CCL5, MAPK10, PGR, GSK3B, IGF1, FGFR1, TYMS, PPP5C, PDPK1, MMP2, CCNA2, BMP2, DAPK1, ABL1, NR3C1, MMP3, CASP3, MMP7, FKBP1A, HSP90AA1, CDK2, LGALS3, PPARA, RHOA, MAPK14, MDM2, FAP, PGF, NR1H2, HMOX1, STAT1, HRAS, TGFB2, MAP2K1, RAB5A, HSPA8, EPHB4, CDK6, RARB, MET, GSTP1, PPARG, GRB2, EGFR, SOD2, DHFR, XIAP, EPHA2, ADAM17, FGFR2, MTAP, PLAU, KIT, CTSB, PTPN11, SRC, ERBB4, FABP7, NQO1, IL2, CTSD, PIK3CG, DPP4, MAPK1, BMP7, CASP7

Column: 12906_2023_4215_MOESM3_ESM.xlsx-Attribute_values_of_78_targets-Hub_Targets; 12906_2023_Article_4215.nxml--Name; 12906_2023_Article_4215.nxml--Receptors
Caption: 78 genes commonly targeted by α-solanine based on data in the STRING database (Fig. **3**)  Additional file 3. The attribute values of 78 common targets
Genes (11): HRAS, MAPK14, KDR, IGF1R, IGF1, MAPK1, MAP2K1, HSP90AA1, SRC, STAT1, JAK2

Column: 12906_2023_4215_MOESM2_ESM.xlsx-Sheet1-Glioma-targets
Caption: Based on the TCMSP database, we identified **2**  Additional file 2: Table S2. Targets of disease and drug action and their intersection
Genes (895): IGFBP2, PTEN, XPC, POU5F1, CTNNBIP1, DNMT1, VCAN, EPHB4, ZEB2, FASN, PMS2, L1CAM, RPTOR, SOD1, PHF19, BMI1, FANCD2, MAPK9, PPM1D, MAPK1, SUFU, TNF, CSF2, RUNDC1, PRDM2, H2AC18, ACKR3, OR6C3, MYB, KIAA1549, ATF5, RAB5A, MYC, E2F4, SOD2, CHEK1, SKP2, SIRT1, CCN2, KMT2A, CYP1A1, IDO1, IL33, PTPRM, GAPDH, TREH, DUSP19, H3C7, CSPG4, ILK, IFNB1, IL4, FKBP1A, H3C10, CFLAR, NDRG2, SSTR2, NTF3, H3C13, F3, HGF, H3C15, MRC2, MBP, PTGS1, PLAU, CNR2, SYP, NFKBIA, SMARCA4, CASP9, GSK3B, ELMO1, EDN3, MN1, FBXO4, ASMT, STAT6, TOP1, E2F2, MTHFR, IGFBP3, ACTC1, HSPB1, LUZP2, TSC1, H3-3B, ANGPT2, ZFTA, APOBEC1, DAG1, NRP1, CASP8, PEG3, HOXA11, VTI1A, TFAP2A, ZEB1, APC2, NOS1, GFER, CCL18, CAMTA1, MLST8, TYMS, TP73, ACTL6A, FADD, SEPTIN7, MLH3, SERPINF1, CIC, CCDC181, NR3C1, TCF7L2, SMC1A, KDM4C, ADGRL4, GLI2, CRX, NFIA, CX3CR1, CDK2, APEX1, KDM5B, BMP6, CDKN2C, CDK4, PRKDC, STAT3, PTN, GLI4, EGF, ARHGDIA, CXCR4, CCND3, YEATS4, HPSE, HMOX1, IL3, MSH6, RPS6, TIMP1, P2RY1, FGFR3, DDX5, ERCC2, GMFG, NKX2-2, PRKCE, PC, IL13RA2, PRKN, JAG1, PDPK1, DKK1, ARID4B, BECN1, RAC1, CCNE1, CTSB, S1PR1, NCAM1, C1RL, XRCC5, PPME1, CDK5, IGFBP7, SLC1A3, MGMT, F2RL1, DKK3, RBL2, EDN2, SMAD2, GSTT1, FGFR2, PPP5C, NRG1, HSPA4, ETFA, SIRT6, TNFSF12, GAB2, BMP7, STAT5B, IGF2, FAM120AOS, ERBB2, STMN1, SLIT2, SELE, TIGAR, EFNA1, SH3PXD2A, HDAC9, BRIP1, TET1, MAML2, EGFR, SLC1A2, LGI3, MAPK10, IRS1, EIF4EBP1, NEDD4, IL24, IGF2BP3, SMAD4, BMPR1A, ADGRB1, BABAM2, SPON1, TPT1, FAM20C, POT1, NBN, CNR1, DAPK1, NGFR, MMP2, MAPK3, NES, NOTCH1, VEGFB, MLH1, H3C1, LRIG2, RAF1, AGO2, F2R, HSPG2, HSPA1A, CDKN2A, DIRAS3, SLAMF1, FABP7, OLIG2, SOX11, ALX4, CA9, SMARCB1, HSP90AA1, LDLR, SOX6, HLA-DRB1, ASIC1, EFL1, TNFRSF10B, CREB1, ABL1, ELAVL1, CTSL, PTK2B, CDKN3, CD274, NUDT6, RBBP5, KAZALD1, BAX, KDM6B, LZTR1, OLIG1, PARP1, GNAI1, CLCN3, BMP2, RAB21, PDPN, MSN, MET, PIK3CA, CDK6, UBP1, TNFRSF11B, AURKB, LGI1, HSPD1, MARK4, BICRA, MRE11, XIAP, FAP, PLK1, GSTP1, UPF1, ERG, YBX1, ARHGAP29, H3C2, BSG, RUNX2, SMPD1, PCNA, KLRK1, LGI4, PHB1, IDH1, LGI2, NREP, DCN, H3C8, IL13, PDGFRA, SLC7A5, ENPP3, IL1A, ACVR1, SDHA, VHL, NOP53, DES, CD4, GJA1, EMP3, CADM1, RNF135, MEN1, EPAS1, HRAS, APC, HTR2A, IER3, IGF2R, SFRP1, GAP43, TIMP2, PDGFRB, RSU1, PML, IL12RB1, CDKN1A, AXL, IL12B, EPRS1, ALK, PLP1, THBS2, HMMR, WT1, SDCBP, CAV1, ARCN1, PROM1, TNFRSF10D, NT5E, CREB3L1, PHLDB1, PGF, HLA-G, TOP2A, WNT5A, ODC1, PRKAA1, CD40, DHX34, ADAM9, SLC22A3, FSTL1, NODAL, POPDC3, AIFM1, STK38L, JUN, BNIP3, IKBKB, CDK1, ITGB5, PAX6, TUNAR, ANXA5, VASN, GAS6, SRC, ROS1, MUC1, PMS1, NSUN5, SPP1, CD70, CDC25A, FOXM1, MAPT, ENO1, IKBKE, DCT, NOTCH2, LUC7L2, BCAR1, SALL4, NFE2L2, FRK, ITGA6, TRIM43B, FOXP3, HDGF, CCDC196, HIF1A, ITGB3, WNK2, MAP3K2, SLC3A2, TNFSF10, MMP14, RPSA, AREG, FGF14, PGR, SNAI2, KDM5A, TACC1, CCND2, OPRD1, BRCA1, SERPINC1, SPRED1, VPS35, MMP3, ERCC1, ATM, BDNF, CXADR, EGFL7, GLS, MDK, IGF2BP1, MYCN, IGF1, HSPA5, CCL20, HDAC3, H3-7, SOX2, MCL1, IFNA2, WRN, BCL2L11, ICAM1, LRIG3, ADAM22, ABCB1, GOLPH3, GFAP, CASP1, E2F3, MAGED4, ETV5, BCAN, PTBP1, ADAM17, GRB2, KNG1, EPHA2, CCNB1, IL13RA1, PKM, BICRAL, FLT1, TP53, BPTF, KITLG, SNAI1, CD36, RAD51, MTDH, ABCC3, CHRNA3, SLC2A4RG, PTGS2, CASP3, AURKA, UPP1, LRRC4, NRP2, QKI, FLT3LG, S100B, GAS1, CCL5, EGR1, TNFRSF6B, MAPK8, TGFA, TNC, MDM2, EFEMP1, PTPN11, CCN3, CXCL12, TIMP3, PDGFD, EDNRB, PTGIR, FBXW7, TMEM59, ING4, CCL26, WEE1, MAPK7, FN1, P2RX7, CREBBP, GDNF, ROCK1, E2F5, GSTM3, MTOR, CAT, NQO1, SOS1, AQP1, POSTN, RASSF1, FAS, CCL7, DHFR, PDCD4, LGR5, MAGED4B, WNT2, MMP9, IL2, LRRN2, MAP2K1, DPP4, PRKCA, ADCY10, ERN1, PSMC4, PPARA, ABCG2, KPNA2, HMGA2, RARB, PRKCI, TNFRSF12A, SDHD, RPS6KA1, NOTCH3, TLR4, KLF4, BID, TRPV1, XRCC2, NFKB1, FPR1, REST, LIF, PEBP1, THBS1, KIF14, TKT, PSMD10, BAD, RBBP8, KLLN, MACC1, AHR, RECK, H3C11, CD44, APAF1, UHRF1, HLA-DQB1, EPCAM, AKT1S1, FMOD, GPR26, FASLG, STAT1, EPB41L3, GLI3, CD276, PCBP2, PAX3, PECAM1, PRKCD, STK11, NRAS, PLXNB3, EZR, DEPTOR, MDM4, FGF9, VEGFA, TSPO, CRYAB, BCL2, IQGAP1, NTRK1, DMBT1, RELA, ATRX, SPINT2, EPHB6, CASP7, PIK3R1, H3C4, DIABLO, PMEL, ALOX5, PPARG, CCL2, ERCC6, D2HGDH, CDH1, E2F1, NOS2, EPOR, CHGA, CELF1, SLC7A11, SLC9A1, NGF, RNF41, MTAP, TGFB2, H3C3, ACSL5, CXCL10, CDC42, ACE, EPHB2, SMO, CASTOR2, DCX, RASA2, WWTR1, H3-3A, ROBO1, CCN1, GRM3, LRP6, RAD50, IL6, TWIST1, RNF138, MMP15, TYMP, BCL2L1, APP, SPARC, MMP1, EWSR1, PVR, BATF2, EIF4E, ASXL1, ITGA3, FOS, TUBA4B, IL17A, RPS6KB1, DCLRE1C, RB1, GLUL, PPP1R13L, TGFB1, FOXO3, KCNMA1, SEMA3A, RTEL1, RICTOR, FSCN1, GDF15, CACNG5, PIK3CG, LATS2, SMAD3, MKI67, ZMYND10, MTR, HMGB1, RASA1, TNFSF13, TGM2, IFNG, RBBP6, C11orf65, BEX2, DNMT3A, PER2, LIG4, VIM, PXN, ING1, AKAP6, CCND1, MAP2K2, TLR9, TEK, LRP5, FUBP1, MYBL1, CTSD, SEMA3C, PLAUR, RHOA, CTNNB1, ATF2, SMARCE1, CAMK2G, FOCAD, VEGFD, JAK2, SLC12A2, ERBB4, SDHB, ETS1, MIF, RTN4, ADM, NF2, PBX3, CRLF3, CCNA2, MSH2, SLC5A8, FOXO1, INA, CSF1, TSC2, AKT2, CDKN1B, RGCC, ENO2, TNFRSF10C, VEGFC, PTPN2, MMP7, RHOD, MGAT5, DOCK1, SETD2, TMEM18, BTBD10, PTTG1, DAXX, H3C6, ITGAV, IFNA1, TGFBR2, SHH, AKT1, NUMB, SLK, SST, GABRD, SLC1A1, CDKN2B, BRAF, KIF3C, NAMPT, SHC1, RAD52, MSH3, GSTM1, IFI27, MSI1, XRCC4, RAB6C, TUG1, BMP4, MBL2, PDGFB, PLXNA1, YAP1, SLC2A1, ITGA5, ABCC1, KIT, ASIC2, LATS1, PTPRZ1, IGF1R, PTK2, MIA, S100A4, PAK1, IDH2, H3C14, SERPINA3, FOSL1, PAK5, IFITM1, NSD1, CHEK2, XRCC3, WNT3A, SOX9, SIRT2, ITGB8, RHEB, SOX10, KRAS, GLI1, METAP2, BRCA2, SMARCA2, LRIG1, KRT7, RET, GLS2, NTRK2, H2AX, CSF3, NAT2, MAP2, PDCD1, NF1, ALDH1A3, CADM3, MCM7, FGF1, XRCC1, CDKN1C, CDH2, CD34, EDN1, MIIP, HES1, PDGFA, HK2, GLIPR2, CXCL8, FGFR1, CDK7, TFPI2, NANOG, CYCS, NDRG1, LGALS3, DEPDC5, ANXA2, AKT3, HSPA8, KANK1, CD86, RDX, MXI1, EZH2, BIRC5, CDC25C, TBC1D7, RAB27A, KDR, ATR, WDR11, ERCC4, AQP4, EP300, IL10, ITGB1, NTRK3, OSM, LTBP1, BCL2L12, YWHAB, SEMA5A, LGALS1, PTPRJ, IL1B, ITGB2, WNT1, PHF20, TACC3, FGF2, SEPTIN14, NFIC, HDAC1, GLIPR1, SLC2A3, SERPINE1, CEBPA, ERCC5, VTN, XRCC6, RFX4, RHOB, PLAT, IL4R, TNFRSF10A, TFRC, LIG1, PTPN1, YWHAH, CHI3L1, ERBB3, NR1H2, H3C12, TERT, NKX2-1, MAPK14, CEBPB, SP1

Column: 12906_2023_4215_MOESM2_ESM.xlsx-Sheet1-α-Solanine-targets
Caption: Based on the TCMSP database, we identified **2**  Additional file 2: Table S2. Targets of disease and drug action and their intersection
Genes (288): TRAPPC3, TNK2, AMY1C, PDE4D, APOA2, ERBB4, CTSV, TGFBR2, ABL1, KAT2B, GC, GNPDA1, RHOA, CDK6, ADH1B, S100A9, ATOX1, TPH1, LGALS7, ANG, CYP2C9, NR3C2, HINT1, XIAP, FNTA, MAN1B1, TTR, ESRRG, GSTA1, PITPNA, FDPS, AKR1C1, HEXB, FKBP1A, CCNA2, SULT2A1, HK1, B3GAT1, PPIA, CFD, FHIT, PNMT, MMP7, DUSP6, RARA, AZGP1, GSK3B, CMA1, PRKCQ, UCK2, SRC, PPP5C, RNASE4, PAH, FECH, KYAT1, LDHB, GM2A, APCS, FABP5, CCL5, MAPK8, GSTP1, PNP, NUDT9, FAP, EPHB4, NR1H4, MAPK14, ARG2, HDAC8, CLK1, SRM, PIK3CG, SDS, WAS, CSNK2A1, GBA1, CES1, AMD1, PYGL, NOS3, UMPS, YARS1, ALDOA, CRABP2, CA12, BACE1, CCNT1, ALDH2, BAG1, AKR1C3, CASP7, EGFR, CTSD, GPI, EPHA2, ITK, HPN, FABP7, BHMT, MMP16, NR1H3, ADK, SULT1E1, LCK, PLAU, SHMT1, LCN2, ADAM17, PPARG, IMPDH1, DDX6, PAK6, F10, ADH1C, HCK, CA2, GRB2, PDE5A, ANXA5, PGR, PDE3B, NR1I3, MAP2K1, LYZ, PDK2, CTSG, ABO, ME2, RBP4, CTSK, HRAS, PKLR, ICAM2, RNASE3, REG1A, RAB5A, ARHGAP1, CA1, ZAP70, DCK, LGALS3, CBR1, CTSB, PDHB, PTPN1, RTN4R, F2, TGFBR1, ARL5A, TYMS, EPHX2, PPARA, IL2, TTPA, RARG, PARP1, C1R, BST1, MMP9, IMPDH2, STS, PDE4B, MET, PRKACA, NR1H2, KIT, ACP3, HNMT, BCAT2, PGF, MMP2, DHODH, CDK2, PLA2G2A, CDK5R1, GSR, AHCY, RXRA, NQO2, NCS1, STAT1, SERPINA1, HSP90AA1, PTPN11, MDM2, MAPK1, BMP7, PIM1, ITGAL, BMP2, PPCDC, PCK1, CHEK1, CTNNA1, CDA, JAK2, FABP4, PDPK1, AMY1A, ESRRA, DAPK1, HSPA8, MAOB, HMGCR, ADH5, AMY1B, ESR2, AKR1C2, PADI4, MAPK10, SYK, SORD, NQO1, MMP3, AR, OTC, RAB11A, FABP6, SHBG, FGFR1, HSD11B1, REN, TREM1, C1S, RORA, ACADM, KIF11, ACE2, AMY2A, IMPA1, AKR1B1, TGFB2, CASP3, MMP13, MAPKAPK2, CRAT, C8G, TPI1, NR3C1, TGM3, RARB, MMP12, MMP8, THRB, DHFR, ESR1, IGF1, KDR, SELP, RHEB, SOD2, CSNK1G2, RAC2, HAGH, JAK3, FABP3, F7, LGALS2, DPEP1, HNF4G, ELANE, MTHFD1, HSD17B1, HSD17B11, DPP4, BCHE, FGFR2, TNNC1, CTSS, SULT2B1, HMOX1, BLVRB, PNPO, PLA2G10, ISG20, PSAP, NOS2, ALB, IGF1R, MTAP, SEC14L2, CYP2C8, BIRC7, CHIT1, THRA, LGALS7B
